Paper: PMC6204303
Source: Rummagene, which extracts columns of genes from supplementary tables. Genes are given as human symbols even where the study used another organism, and not in the table's order.

Column: v1.xml-Table_1-mRNAs_localized_to_SGs
Genes (9): ACTB, AHNAK, CCNA2, DYNC1H1, GAPDH, IGF2, MT-CO2, MYC, TFRC
